Source: Rummagene, which extracts columns of genes from supplementary tables. Genes are given as human symbols even where the study used another organism, and not in the table's order.

Genes (52): ABAT, ACP3, ACSL6, ADH1B, ADH1C, ADH6, AGXT, ALOX15B, ASS1, BAAT, CA8, CA9, CEL, CKM, CYP26A1, CYP2A6, CYP2F1, DAO, DEGS2, ENPP6, FBP1, FMO5, G6PC1, GGT6, GLDC, GMPR, GPAT3, GSTM3, HAO2, HPD, IDO1, ITPKA, LDHD, MIOX, NOS1, PAH, PCK1, PCK2, PDE1A, PIPOX, PLA2G2D, PLA2G5, PLCL1, PNMT, PSAT1, RDH8, TH, TREH, TYRP1, UGT1A10, UGT2B17, UPP2
Column: 41598_2020_67760_MOESM7_ESM.doc-0-Gene
Caption: A total of **1**  Supplementary Table 1

Genes (50): ACOT12, ADCY2, ADCY8, ADSS1, AGMAT, ALDH6A1, ALDOB, ALDOC, ASMT, CD38, CHIT1, CHST13, CP, CPT1B, CYP1A1, CYP2B6, CYP2C8, CYP2J2, CYP3A5, CYP4F3, DHRS9, DNMT3L, ENPP3, ENTPD3, GAD2, GAL3ST1, HK2, HK3, HMGCS2, HMOX1, IL4I1, INPP5J, LPCAT1, NNMT, OGDHL, P4HA3, PFKFB4, PIK3C2G, PLA2G3, PLA2G7, PRODH2, RPE65, SDS, SORD, SULT1A3, SULT2B1, TYMP, TYMS, UGT2A1, UGT2B11
Column: 41598_2020_67760_MOESM7_ESM.doc-0-Gene_1
Caption: A total of **1**  Supplementary Table 1

Paper: PMC7395775
